Paper: PMC8276234
Source: Rummagene, which extracts columns of genes from supplementary tables. Genes are given as human symbols even where the study used another organism, and not in the table's order.

Column: v1.xml-Table_6-Gene_Symbol
Genes (24): HSPH1, SLC7A5, PSAT1, CHAC1, NR4A1, BAG3, HSPA1B, INHBA, ATP6V0D2, GCNT3, HMOX1, HSPA4L, HSPA6, MMP1, NGF, ADAMTS5, SESN2, CTH, TRIB3, SLC7A11, DEDD2, NUPR1, DNAJB1, ALOXE3

Column: v1.xml-Table_7-Gene_Symbol
Genes (24): LYPD6, AKAP5, ANKRD36B, FKBP7, CTHRC1, C11orf87, CCNA2, SLITRK5, ANKRD36, BBS10, FPGT, HLA-DQB1, MAD2L1, NFIA, DUT, ST8SIA4, E2F8, CHSY3, MYBL1, KCTD4, FBXO43, LRRC63, ZNF404, BARD1

Column: v1.xml-Table_8-Gene_Symbol
Genes (18): UGDH, BAG3, BCO2, EID3, NQO1, PIR, FTH1, HSPA1B, KCNE4, TXNRD1, OSGIN1, HSPA4L, HMOX1, SLC7A11, AKR1C1, VEGFD, HSPH1, GCLC

Column: v1.xml-Table_9-Gene_Symbol
Genes (18): PRLR, CYP1B1, HLA-DQB1, KCTD4, CD83, H1-0, TCIM, BIRC3, KIAA0040, RAET1E, CCN2, IL1B, STRA6, LRRN3, LIF, H4C2, CTHRC1, CSF3
